Source: Rummagene, which extracts columns of genes from supplementary tables. Genes are given as human symbols even where the study used another organism, and not in the table's order.

Genes (1114): A4GALT, AACS, AADAT, ABCA1, ABCB11, ABCB4, ABCC1, ABCC3, ABCD1, ABCG2, ABCG5, ABCG8, ABHD16A, ABHD3, ABHD4, ABHD5, ABO, ACAA1, ACAA2, ACACA, ACACB, ACAD10, ACAD11, ACADL, ACADM, ACADS, ACADSB, ACADVL, ACAT1, ACAT2, ACBD4, ACBD5, ACBD6, ACBD7, ACER1, ACER2, ACER3, ACHE, ACLY, ACO2, ACOT1, ACOT11, ACOT12, ACOT13, ACOT2, ACOT4, ACOT6, ACOT7, ACOT8, ACOT9, ACOX1, ACOX2, ACOX3, ACOXL, ACP6, ACSBG1, ACSBG2, ACSF2, ACSF3, ACSL1, ACSL3, ACSL4, ACSL5, ACSL6, ACSM3, ACSM6, ACSS1, ACSS3, ADH1A, ADH1B, ADH1C, ADH4, ADH5, ADH6, ADH7, ADIPOQ, ADIPOR1, ADIPOR2, ADIRF, ADPRM, ADSL, AGK, AGMO, AGPAT1, AGPAT2, AGPAT3, AGPAT4, AGPAT5, AGPS, AGRP, AGT, AHR, AHRR, AKR1A1, AKR1B1, AKR1B10, AKR1B15, AKR1C1, AKR1C2, AKR1C3, AKR1C4, AKR1D1, AKT1, AKT2, AKT3, ALAD, ALAS1, ALB, ALDH1A1, ALDH1B1, ALDH2, ALDH3A1, ALDH3A2, ALDH3B1, ALDH3B2, ALDH7A1, ALDH9A1, ALDOA, ALOX12, ALOX12B, ALOX15, ALOX15B, ALOX5, ALOX5AP, ALOXE3, ALPI, AMACR, ANGPTL3, ANGPTL4, ANGPTL8, ANKRD1, AOC3, APEX1, APOA1, APOA2, APOA4, APOA5, APOB, APOC1, APOC2, APOC3, APOD, APOE, APOH, AQP7, ARF1, ARF3, ARNT, ARNT2, ARSA, ARSB, ARSD, ARSF, ARSG, ARSH, ARSI, ARSJ, ARSK, ARSL, ARV1, ASAH1, ASAH2, AUH, AWAT1, AWAT2, B3GALNT1, B3GALT1, B3GALT2, B3GALT4, B3GALT5, B3GNT2, B3GNT3, B3GNT4, B3GNT5, B4GALNT1, B4GALT1, B4GALT2, B4GALT3, B4GALT4, B4GALT5, B4GALT6, B4GAT1, BAAT, BCHE, BCKDHB, BDH1, BDH2, BLVRA, BMAL1, BMPR1B, BMX, BPHL, CA2, CA4, CA6, CAMKK1, CAMKK2, CARM1, CAV1, CBR1, CBR3, CBR4, CCNC, CCND3, CD1D, CD36, CDIPT, CDK19, CDK4, CDK8, CDS1, CDS2, CEBPA, CEBPB, CEBPD, CEL, CEPT1, CERK, CERS1, CERS2, CERS3, CERS4, CERS5, CERS6, CERT1, CETP, CGA, CH25H, CHAT, CHD9, CHKA, CHKB, CHPT1, CHUK, CIDEA, CIDEB, CIDEC, CLOCK, COMT, CPNE1, CPNE3, CPNE6, CPNE7, CPOX, CPT1A, CPT1B, CPT1C, CPT2, CPTP, CRAT, CREBBP, CRLS1, CROT, CRYZ, CSNK1G2, CSNK2A1, CSNK2A2, CSNK2B, CTSA, CUBN, CYB5B, CYP11A1, CYP11B1, CYP11B2, CYP17A1, CYP19A1, CYP1A1, CYP1A2, CYP1B1, CYP21A2, CYP24A1, CYP27A1, CYP27B1, CYP2A13, CYP2A7, CYP2B6, CYP2C18, CYP2C19, CYP2C8, CYP2C9, CYP2D6, CYP2E1, CYP2F1, CYP2J2, CYP2R1, CYP2U1, CYP39A1, CYP3A4, CYP3A43, CYP3A5, CYP3A7, CYP46A1, CYP4A11, CYP4A22, CYP4B1, CYP4F11, CYP4F12, CYP4F2, CYP4F22, CYP4F3, CYP4F8, CYP51A1, CYP7A1, CYP7B1, CYP8B1, D2HGDH, DBI, DDHD1, DDHD2, DECR1, DECR2, DEGS1, DEGS2, DGAT1, DGAT2, DGAT2L6, DGKA, DGKB, DGKD, DGKE, DGKG, DGKH, DGKI, DGKK, DGKQ, DGKZ, DHCR24, DHCR7, DHRS11, DHRS7B, DLD, DLST, DPEP1, DPEP2, DPEP3, DUSP23, EBF1, EBP, ECH1, ECHS1, ECI1, ECI2, EGR2, EHHADH, ELOVL1, ELOVL2, ELOVL3, ELOVL4, ELOVL5, ELOVL6, ELOVL7, ENO2, ENO3, ENPP2, ENPP6, ENPP7, EP300, EPHX1, EPHX2, ERLIN1, ERLIN2, ERP29, ESRRA, ESYT1, ESYT2, ESYT3, ETFDH, ETNK1, ETNK2, ETNPPL, FA2H, FAAH, FAAH2, FABP1, FABP12, FABP2, FABP3, FABP4, FABP5, FABP6, FABP7, FABP9, FADS1, FADS2, FAM120B, FAR1, FAR2, FASN, FDFT1, FDPS, FDX1, FDX2, FDXR, FH, FHL2, FIG4, FITM1, FITM2, FMO1, FUT1, FUT2, FUT3, FUT4, FUT5, FUT6, FUT7, FUT9, G0S2, G6PC1, G6PC2, GABARAPL1, GAD2, GAL3ST1, GALC, GAPDHS, GBA1, GBA2, GBA3, GBGT1, GC, GCDH, GCNT2, GDE1, GDPD1, GDPD3, GDPD5, GGPS1, GGT1, GGT5, GGT6, GGT7, GK, GK2, GK3, GLA, GLB1, GLB1L, GLB1L2, GLB1L3, GLIPR1, GLTP, GLUL, GLYCTK, GM2A, GNPAT, GPAM, GPAT2, GPAT3, GPAT4, GPCPD1, GPD1, GPD1L, GPD2, GPS2, GPX1, GPX2, GPX3, GPX4, GPX5, GPX6, GPX7, GRHL1, GRHPR, GSTM4, GSTZ1, H2AZ1, HACD1, HACD2, HACD3, HACD4, HACL1, HADH, HADHA, HADHB, HAO2, HBG1, HCCS, HDAC3, HELZ2, HEXA, HEXB, HIBCH, HILPDA, HMGCL, HMGCLL1, HMGCR, HMGCS1, HMGCS2, HPGD, HPGDS, HSD11B1, HSD11B1L, HSD11B2, HSD17B1, HSD17B10, HSD17B11, HSD17B12, HSD17B13, HSD17B14, HSD17B2, HSD17B3, HSD17B4, HSD17B6, HSD17B7, HSD17B8, HSD3B1, HSD3B2, HSD3B7, HSDL2, HSP90AA1, HSPH1, HTD2, IDH1, IDH3B, IDH3G, IDI1, IDI2, IKBKB, IKBKG, IL4I1, ILK, INMT, INPP4A, INPP4B, INPP5D, INPP5E, INPP5F, INPP5J, INPP5K, INPPL1, INSIG1, INSIG2, IRS1, IRS2, IRS4, JAK2, JMJD7-PLA2G4B, KDSR, KLF4, KLF5, KMT5A, KPNB1, LBR, LCAT, LCLAT1, LCN1, LCN12, LCN15, LCN9, LDHA, LDLR, LDLRAP1, LEP, LEPR, LGALS1, LGMN, LHB, LIPA, LIPC, LIPE, LIPF, LIPG, LIPH, LIPI, LPA, LPAR1, LPAR2, LPAR3, LPAR5, LPCAT1, LPCAT2, LPCAT3, LPCAT4, LPGAT1, LPIN1, LPIN2, LPIN3, LPL, LRP1, LRP2, LRPAP1, LRTOMT, LSS, LTA4H, LTC4S, LYPLA1, LYPLA2, M6PR, MAOA, MAPK10, MAPK8, MAPK9, MAPKAPK2, MBOAT1, MBOAT2, MBOAT7, MBTPS1, MBTPS2, MCAT, MCEE, MDH1, MDH2, ME1, MECR, MED1, MED10, MED11, MED12, MED13, MED13L, MED14, MED15, MED16, MED17, MED18, MED19, MED20, MED21, MED22, MED23, MED24, MED25, MED26, MED27, MED28, MED29, MED30, MED31, MED4, MED6, MED7, MED8, MED9, METAP1, MFSD2A, MFSD2B, MGLL, MID1IP1, MIF, MIGA1, MIGA2, MIX23, MLYCD, MMAA, MMP1, MMUT, MOGAT1, MOGAT2, MOGAT3, MORC2, MSMO1, MTF1, MTM1, MTMR1, MTMR10, MTMR12, MTMR14, MTMR2, MTMR3, MTMR4, MTMR6, MTMR7, MTMR8, MTMR9, MTOR, MVD, MVK, MYLIP, NAGA, NBN, NCAPH2, NCEH1, NCOA1, NCOA2, NCOA3, NCOA6, NCOR1, NCOR2, NDUFAB1, NEU1, NEU2, NEU3, NEU4, NFKB1, NFKBIA, NFKBIB, NFKBIE, NFYA, NFYB, NFYC, NPAS2, NPC1, NPC2, NPY, NR1D1, NR1H2, NR1H3, NR1H4, NR2F2, NRF1, NSDHL, NTHL1, NUDT19, NUDT7, OCRL, ODC1, OLAH, OLR1, ORMDL1, ORMDL2, ORMDL3, OSBP, OSBPL10, OSBPL1A, OSBPL2, OSBPL3, OSBPL5, OSBPL6, OSBPL7, OSBPL8, OSBPL9, OSTC, OXCT1, OXCT2, OXSM, PAFAH1B1, PAFAH1B2, PAFAH1B3, PAFAH2, PCBD1, PCCA, PCCB, PCK1, PCK2, PCSK9, PCTP, PCYT1A, PCYT1B, PCYT2, PDHA1, PDHB, PDPK1, PECR, PEDS1, PEMT, PEX11A, PGS1, PHOSPHO1, PHYH, PI4K2A, PI4K2B, PI4KA, PI4KB, PIAS4, PIK3C2A, PIK3C2B, PIK3C2G, PIK3C3, PIK3CA, PIK3CB, PIK3CD, PIK3CG, PIK3R1, PIK3R2, PIK3R3, PIK3R4, PIK3R5, PIK3R6, PIKFYVE, PIP4K2A, PIP4K2B, PIP4K2C, PIP4P1, PIP5K1A, PIP5K1B, PIP5K1C, PISD, PITPNB, PITPNM1, PITPNM2, PITPNM3, PLA1A, PLA2G10, PLA2G12A, PLA2G12B, PLA2G15, PLA2G1B, PLA2G2A, PLA2G2C, PLA2G2D, PLA2G2E, PLA2G2F, PLA2G3, PLA2G4A, PLA2G4B, PLA2G4C, PLA2G4D, PLA2G4E, PLA2G4F, PLA2G5, PLA2G6, PLA2G7, PLA2R1, PLAAT1, PLAAT2, PLAAT3, PLAAT4, PLAAT5, PLB1, PLBD1, PLD1, PLD2, PLD3, PLD4, PLD6, PLEKHA1, PLEKHA2, PLEKHA3, PLEKHA4, PLEKHA5, PLEKHA6, PLEKHA8, PLIN1, PLIN2, PLIN3, PLPP1, PLPP2, PLPP3, PLPP4, PLPP5, PLPP6, PLPPR1, PLPPR2, PLPPR3, PLPPR4, PLPPR5, PLTP, PMVK, PNLIP, PNLIPRP1, PNLIPRP2, PNLIPRP3, PNPLA2, PNPLA3, PNPLA4, PNPLA5, PNPLA6, PNPLA7, PNPLA8, POMC, PON1, PON2, PON3, PPARA, PPARD, PPARG, PPARGC1A, PPARGC1B, PPM1L, PPP1CA, PPP1CB, PPP1CC, PPT1, PPT2, PRDX6, PRKAA1, PRKAA2, PRKAB1, PRKAB2, PRKACA, PRKACB, PRKACG, PRKAG1, PRKAG2, PRKAG3, PRKCQ, PRKD1, PRKD2, PRKD3, PRXL2B, PSAP, PSAPL1, PSME1, PTDSS1, PTDSS2, PTEN, PTGDS, PTGES, PTGES2, PTGES3, PTGIS, PTGR1, PTGR2, PTGR3, PTGS1, PTGS2, PTPMT1, PTPN11, PTPN13, PTPRG, PTS, RAB14, RAB4A, RAB5A, RAN, RAP1GDS1, RDH11, RDH16, REEP6, RELA, RETSAT, RGL1, RORA, RPP14, RUFY1, RXRA, RXRB, RXRG, S100A10, S1PR1, S1PR2, S1PR3, S1PR4, S1PR5, SACM1L, SAMD8, SAR1B, SBF1, SBF2, SC5D, SCAP, SCARB1, SCD, SCD5, SCP2, SDHA, SDHC, SDHD, SEC23A, SEC24A, SEC24B, SEC24C, SEC24D, SELENOI, SERINC1, SERPINA6, SGMS1, SGMS2, SGPL1, SGPP1, SGPP2, SIN3A, SIN3B, SLC10A1, SLC10A2, SLC22A5, SLC25A1, SLC25A17, SLC25A20, SLC27A1, SLC27A2, SLC27A3, SLC27A4, SLC27A5, SLC27A6, SLC2A1, SLC2A4, SLC33A1, SLC44A1, SLC44A2, SLC44A3, SLC44A4, SLC44A5, SLC51A, SLC51B, SLCO1A2, SLCO1B1, SLCO1B3, SMARCD3, SMPD1, SMPD2, SMPD3, SMPD4, SMS, SOAT1, SOAT2, SOCS3, SORBS1, SORT1, SP1, SPHK1, SPHK2, SPNS2, SPTLC1, SPTLC2, SPTLC3, SPTSSA, SPTSSB, SQLE, SRD5A1, SRD5A2, SRD5A3, SREBF1, SREBF2, ST3GAL1, ST3GAL2, ST3GAL3, ST3GAL4, ST3GAL5, ST3GAL6, ST6GALNAC3, ST6GALNAC4, ST6GALNAC5, ST6GALNAC6, ST8SIA1, ST8SIA5, STAR, STARD10, STARD3, STARD3NL, STARD4, STARD5, STARD6, STARD7, STAT3, STK11, STS, SUCLA2, SUCLG1, SUCLG2, SULT1E1, SULT2A1, SULT2B1, SUMF1, SUMF2, SUMO2, SYNJ1, SYNJ2, TAFAZZIN, TBL1X, TBL1XR1, TBXAS1, TDO2, TECR, TECRL, TGFB1, TGS1, THEM4, THEM5, THRAP3, THRSP, TIAM2, TIPE1, TIPE2, TIPE3, TKFC, TM7SF2, TMEM86B, TNF, TNFAIP8, TNFRSF1A, TNFRSF1B, TNFRSF21, TP53INP2, TPTE, TPTE2, TRADD, TRAF2, TRIB3, TSPO, TSPOAP1, TXNRD1, UBC, UBE2I, UBE2L6, UBE2V1, UCP1, UGCG, UGDH, UGT1A1, UGT1A10, UGT1A3, UGT1A4, UGT1A5, UGT1A6, UGT1A7, UGT1A8, UGT1A9, UGT2A1, UGT2A2, UGT2A3, UGT2B10, UGT2B11, UGT2B15, UGT2B17, UGT2B28, UGT2B4, UGT2B7, UGT8, UROD, UROS, VAC14, VAPA, VAPB, VDAC1, VDAC2, VDAC3, VDR, VNN1, WNT1, WNT10B, YWHAH, ZNF467, ZNF638
Column: Table1.xlsx-Sheet1-Supplementary_Table_1_Lipid_metabolism-related_gene

Genes (15): ACLY, ACP5, ACSL1, CHKA, COL6A1, FASN, GAL, GAPDH, LYPLA1, MRPL15, RPL30, SCD, SMKR1, TCEA1, UQCRB
Column: Table3.xlsx-Sheet1-Primers

Paper: PMC13612571
